Gene lists read by software from the paper's tables and supplementary files (Rummagene). Names were converted to human gene symbols, whatever the organism studied; row order is not kept.

Genes (5): PROP1, PAX8, CCN6, CLN3, RAG1
Column: 1471-2105-3-24.nxml--Gene
Caption: Genes with average conservation ratios of zeroCLN3PAX8PROP1RAG1WISP3

Paper: PMC128831
